Paper: PMC12841848
Source: Rummagene, which extracts columns of genes from supplementary tables. Genes are given as human symbols even where the study used another organism, and not in the table's order.

Column: ijms-27-01120.nxml-Table_A1-Name
Genes (78): SYNDIG1 TLCD5 CNPY2 SARAF SLC35G6 ANO4 LMF2 ANO7 DOLK NALF2 IGFLR1 ORAI3 ANO5 SHISA2 CATSPERD HGSNAT NEMP2 ANO10 ANO9 DRAM2 VMP1 PEDS1-UBE2V1 STIMATE CLTRN SLC35G3 PIP4P2 LMF1 ANO1 CCDC200 TLCD4 TEDDM1 EVA1A PACC1 OOSP2 TEX2 AGMO OPN5 STIMATE-MUSTN1 EMC3 FAM174A RNFT2 ANO3 C2CD2 RBM14 B3GNT3 SLC35G1 NDC1 NEMP1 ORAI1 FAM156A ARHGAP42 OPALIN ANO8 ELP6 TLCD4-RWDD3 RXYLT1 RTP3 MMGT1 SLITRK2 SHISA4 LDAF1 SGMS1 ORAI2 SLC35G2 EMC6 ANO2 TPRA1 SYNDIG1L PEDS1 ANO6 CLRN3 C2CD2L TRAPPC10 CEMIP WDR82 EMC4 FAM156B FAM187B

Column: ijms-27-01120.nxml-Table_A2-Log-Rank_p_Value_1
Genes (51): TMEM184C TMEM39B GAPDH TMEM63A TMEM11 TMEM125 TMEM59 TMEM223 TMEM9B TMEM222 TMEM129 TMEM53 TMEM200B TMEM231 TMEM233 TMEM135 TMEM14C TMEM175 TMEM256 TMEM98 TMEM115 TMEM86A TMEM170A TMEM140 TMEM74 CDC50A TMEM41B TMEM171 TMEM52B TMEM240 FAABTP ENTREP2 TMEM80 TMEM38B TMEM127 TMEM50A TMEM205 TMEM161B TMEM230 TMEM107 TMEM33 TMEM258 TMEM192 TMEM65 TMEM163 TMEM9 TMEM62 TMEM150A RXYLT1 TMEM219 TMEM187

Column: ijms-27-01120.nxml-Table_1-Log-Rank_p_Value_1
Genes (91): TMEM244 TMEM132D TMEM130 TMEM238 TMEM114 TMEM216 TMEM179B TMEM198 TMEM212 TMEM201 TMEM25 TMEM69 TMEM132E TMEM218 TMEM178B TMEM252 MYMK TMEM95 TMEM174 TMEM235 TMEM215 TMEM123 TMEM221 TMEM132B PGAP4 TMEM132C SLC68A1 SLC35D4 TMEM120A TMEM42 TMEM151B TMEM200C TMEM207 TMEM168 TMEM158 TMEM35A TMEM225 TMEM38A TPRA1 TMEM203 TMEM145 TMEM117 TMEM63C TMEM213 TMEM72 TMEM179 TMEM17 STING1 TMEM131 TMEM229A TMEM185A TMEM186 TMEM150C LHFPL7 TMEM50B TMEM8B GAPDH DMAC1 TMEM247 TMEM40 TMEM236 TMEM134 TMEM101 MACO1 TMEM82 TMEM154 TMEM26 TMEM14A LYSET TMEM242 TMEM138 TMEM177 TMEM229B TMEM260 TMEM14B TMEM52 TMEM209 PIP4P1 TMEM170B TMEM108 TMEM161A TMEM109 TMEM178A TMEM210 TMEM196 TMEM31 TMEM237 TMEM202 TMEM94 TMEM243 TMEM60

Column: ijms-27-01120.nxml-Table_2-Log-Rank_p_Value_1
Genes (25): TMEM126B TMEM144 TMEM139 TMEM106A TMEM265 GAPDH TMEM167A TMEM165 TMEM217 TMEM184A CEMIP2 TMEM208 TMEM141 TMEM45A TMEM87B TMEM81 TMEM263 TMEM214 TMEM255B TMEM92 TMEM61 PGAP6 TMEM51 TMEM45B TMEM220

Column: ijms-27-01120.nxml-Table_3-TMEM_ID
Genes (11): TMEM106A TMEM17 TMEM164 TMEM88 TMEM196 TMEM245 TMEM100 TMEM176A TMEM139 TMEM229A TMEM213

Column: ijms-27-01120.nxml-Table_4-TMEM_ID
Genes (13): TMEM74 TMEM116 TMEM243 TMEM209 TMEM158 TMEM106B TMEM45B TMEM33 TMEM98 TMEM176B TMEM160 TMEM14A TMEM45A

Column: ijms-27-01120.nxml-Table_5-Article_Section
Genes (28): TMEM125 TMEM17 TMEM116 TMEM158 TMEM98 TMEM100 TMEM139 TMEM45A TMEM176B TMEM163 TMEM160 TMEM74 TMEM45B TMEM184A TMEM245 TMEM209 TMEM164 TMEM161A TMEM106B TMEM213 TMEM52B TMEM243 TMEM196 TMEM176A TMEM33 TMEM229A TMEM179 TMEM106A
